Source: Rummagene, which extracts columns of genes from supplementary tables. Genes are given as human symbols even where the study used another organism, and not in the table's order.

Genes (50): SPTBN1, MGST1, RPL38, HNRNPM, RPS8, RPS29, RPS20, TMSB10, UQCR10, EIF4G2, RPL3, CAST, ITGB1, CSTB, HSPA8, APP, NAP1L1, TMEM123, RPS12, EEF1A1, RPS28, PARK7, FBL, CD63, CEACAM5, PIGR, RPS7, LAPTM4A, RPL23, OLFM4, H4C3, RPL41, RPL18, ITM2C, EEF1G, CDH1, H4C14, RPS6, RACK1, RPS3, H4C15, VMP1, ASPH, SLC12A2, GNAS, RPL13A, RPS21, SELENOW, EPCAM, PTMA
Column: PIN-71-582.nxml--Official_symbol
Caption: First, we compared the expression levels between the adenomatous and normal glands and identified **3**  Somatic copy number alterations and expression of the corresponding gene in the carcinomatous component compared with normal glandsGainGNASRPS21MIR3654ASPHRPS20SNORD54CEACAM5FBLOLFM4RPL13ASNORD32ASNORD33SNORD34SNORD35ANAP1L1RPL38RPL41CD63MGST1RPL18MIR21VMP1PIGRRPL23SNORA21CASTRPS8SNORD38ASNORD38BSNORD46SNORD55SNORD95SNORD96AHNRNPMRPS28H4C14H4C15RPS6SLC12A2CDH1RPL3SNORD43SNORD83BAPPCSTBH4C3ITM2CPARK7SPTBN1TMSB10EPCAMITGB1PTMAUQCR10RPS29HSPA8SNORD14CSNORD14DRPS3SNORD15ARACK1RPS12EEF1GEEF1A1EIF4G2RPS7SNORD97SELENOWLAPTM4ATMEM123RPL32P29

Paper: PMC8518074
